Paper: PMC11849684
Gene lists read by software from the paper's tables and supplementary files (Rummagene). Names were converted to human gene symbols, whatever the organism studied; row order is not kept.

Column: ja4c12946_si_001.pdf-27-C1; ja4c12946_si_001.pdf-28-S1; ja4c12946_si_001.pdf-31-C5; ja4c12946_si_001.pdf-33-C1; ja4c12946_si_001.pdf-37-C5; and 2 more
Genes (6): C2, C3, C4A, C5, C6, C7

Column: ja4c12946_si_001.pdf-31-C7
Genes (5): C4A, C5, C6, C7, PSMD1

Column: ja4c12946_si_001.pdf-34-Br1; ja4c12946_si_001.pdf-40-Br1
Genes (7): C2, C3, C4A, C5, C6, C7, PSMD1

Column: ja4c12946_si_001.pdf-36-C1; ja4c12946_si_001.pdf-42-C1
Genes (5): C2, C3, C4A, C5, C7

Column: ja4c12946_si_001.pdf-36-C6; ja4c12946_si_001.pdf-42-C6; ja4c12946_si_001.pdf-43-C3
Genes (5): C3, C4A, C5, C6, C7

Column: ja4c12946_si_001.pdf-45-Br1; ja4c12946_si_001.pdf-52-Br1
Genes (10): C12orf57, C2, C3, C4A, C5, C6, C7, C9, PSMD1, SUPT20H

Column: ja4c12946_si_001.pdf-47-C4
Genes (6): C12orf57, C5, C6, C7, C9, SUPT20H

Column: ja4c12946_si_001.pdf-48-C1
Genes (7): C2, C3, C4A, C5, C6, C7, C9

Column: ja4c12946_si_001.pdf-48-C6
Genes (6): C12orf57, C3, C4A, C5, C6, C7

Column: ja4c12946_si_001.pdf-50-C3
Genes (5): C2, C3, C4A, C5, C6

Column: ja4c12946_si_001.pdf-53-Br1
Genes (6): C2, C3, C4A, C5, C6, PSMD1

Column: ja4c12946_si_001.pdf-55-C5
Genes (5): C12orf57, C4A, C5, C6, C7

Column: ja4c12946_si_001.pdf-55-C4
Genes (5): C4A, C5, C6, C7, C9

Column: ja4c12946_si_001.pdf-55-Br1
Genes (5): C3, C5, C6, C7, PSMD1

Column: ja4c12946_si_001.pdf-64-N1
Genes (10): C12orf57, C2, C3, C4A, C5, C6, C7, C9, PLAC8, PSMD1

Column: ja4c12946_si_001.pdf-65-C7
Genes (5): C12orf57, C3, C6, C7, PLAC8
